Paper: PMC12335699
Source: Rummagene, which extracts columns of genes from supplementary tables. Genes are given as human symbols even where the study used another organism, and not in the table's order.

Column: tcr-14-07-4279-supplementary.pdf-0-Gene
Genes (5): GAPDH NUDT18 SMAD2 SMAD3 SMAD4
